Paper: PMC7523818
Source: Rummagene, which extracts columns of genes from supplementary tables. Genes are given as human symbols even where the study used another organism, and not in the table's order.

Column: medi-99-e22172-s003.xlsx-Validation-Gene_Name
Caption: Supplemental Digital Content
Genes (79): ANP32A, ANXA11, ANXA7, APLP2, APP, ARPC2, ATP2A3, BAIAP2, CALD1, CDC42, CKAP4, CLTA, COL6A1, COL6A2, CPN2, CRABP2, DSP, EEF2, EHD1, EIF2S2, EIF3H, EIF4G1, EIF5A, ERBIN, F7, FABP5, FBLN1, FLNA, FLNC, FLOT2, G3BP1, GAS6, GOLIM4, HSPB1, IGFBP3, ITGA6, ITGB3, LASP1, LDHA, LGALS3BP, LMNA, LYN, MARCKS, MGP, MYCT1, OSTF1, PAICS, PARVB, PBXIP1, PECAM1, PLEC, POSTN, PPL, PPP1CB, PRDX1, PTPRA, PTPRC, RAB32, RAC1, RALB, RANBP1, RAP2B, RGS10, RNH1, RPL3, RPS6, RSU1, SKP1, SLC30A1, SLC7A1, SNAP23, SRSF3, STEAP3, STOM, TRPC6, TSPAN9, TXN, WDR1, ZNF185

Column: medi-99-e22172-s002.xlsx-DifferentiallyExpressedProteins-Gene_Symbol
Caption: Supplemental Digital Content
Genes (415): ACIN1, ACTN4, ADAMDEC1, ADARB1, ADD1, ADH5, AHCY, AHNAK, AHSG, AKAP19, ALDH1A1, ALDOB, ALOX12, ANG, ANO6, ANP32A, ANP32B, ANP32E, ANPEP, ANXA11, ANXA3, ANXA7, AP1B1, AP3D1, APCS, APLP2, APP, ARF4, ARHGAP18, ARHGDIA, ARHGDIB, ARMH4, ARPC1A, ARPC1B, ARPC2, ARPC4, ARRB1, ASPN, ATP11B, ATP1A1, ATP2A3, ATP5F1B, ATP7A, AXL, B3GNT2, BAIAP2, BASP1, BSG, BST1, C1QA, C1QB, C1QC, C1R, C1S, C1orf198, C9orf50, CALD1, CALML3, CALML5, CALR, CAMP, CAND1, CANX, CASP14, CASP3, CAT, CCT2, CCT7, CCT8, CD151, CD177, CD2AP, CD37, CD47, CD5L, CD63, CD81, CD9, CD99, CDC42, CDC50A, CDH1, CFP, CHGA, CHGB, CHP1, CKAP4, CLCN3, CLTA, CMTM5, COL6A1, COL6A2, COL6A3, COPS6, CORO1B, CORO1C, COTL1, CPN1, CPN2, CRABP2, CSTA, CSTB, CTSC, CYBRD1, CYFIP2, DAAM1, DBNL, DEK, DLGAP5, DMP1, DNAJC3, DOK2, DSC1, DSC2, DSC3, DSG1, DSG3, DSP, DYNC1H1, DYSF, ECE1, ECM2, EEF2, EHD1, EHD3, EIF2S1, EIF2S2, EIF3H, EIF3I, EIF4G1, EIF4H, EIF5A, ENPP4, EPB41L2, EPPK1, ERBIN, ERP44, ESAM, EVPL, EZR, F10, F11R, F13A1, F13B, F2, F7, F9, FABP5, FBLN1, FBN1, FCER1G, FCGBP, FCGR3A, FCN3, FDPS, FERMT3, FGFR1, FHOD1, FLNA, FLNB, FLNC, FLOT2, FMNL1, FSCN1, G3BP1, GAS6, GFUS, GNAI2, GNAQ, GNB1, GNB2, GNB4, GOLIM4, GOLM1, GP1BB, GP9, GPC1, GPX3, GRB2, GSTO1, GSTP1, GYPA, HDGF, HLA-A, HMCN2, HMGB1, HMGB2, HPSE, HSP90AA1, HSP90AB1, HSP90B1, HSPA5, HSPA8, HSPB1, IDE, IGF1, IGF2, IGFBP1, IGFBP3, ILK, INF2, ITGA2, ITGA2B, ITGA6, ITGB1, ITGB3, ITGB6, ITIH4, JAM3, JUP, KBTBD8, KIAA0513, KIF20B, KIF2A, KPRP, KRT6B, LAMP1, LASP1, LCK, LDHA, LDHB, LGALS3, LGALS3BP, LGALS7, LHFPL2, LIMS1, LMNA, LYN, LYPD5, MANF, MARCHF8, MARCKS, MATR3, MGAT3, MGLL, MGP, MIA3, MMRN1, MPIG6B, MYCT1, MYH14, MYL6, MYO18A, NARS1, NCKAP1, NDRG1, NEU2, NOP56, NPM1, NUCLEOLIN, OSTF1, P2RX1, P4HB, PAICS, PARVB, PBXIP1, PDAP1, PDGFA, PDIA3, PDIA4, PDLIM1, PECAM1, PF4, PF4V1, PFN1, PIGR, PKHD1L1, PKP1, PLEC, PLS3, PNKD, POSTN, PPBP, PPIB, PPL, PPP1CB, PRDX1, PRKAR1A, PRKCD, PRKCSH, PROC, PROS1, PROSER2, PROZ, PRPF8, PSMA2, PSMA3, PSMB7, PSMB9, PSMC4, PSMD6, PTGES3, PTMA, PTPRA, PTPRC, PTTG1IP, RAB21, RAB27B, RAB32, RABL6, RAC1, RACK1, RALB, RANBP1, RAP2B, RFFL, RGS10, RGS19, RHBDF2, RNH1, RPL13, RPL17, RPL23A, RPL3, RPL36, RPL4, RPL5, RPL6, RPL7, RPLP1, RPLP2, RPS18, RPS28, RPS3, RPS6, RSU1, S100A11, S100A16, S100A8, S100A9, SCAMP2, SDC4, SELP, SELPLG, SERINC1, SERPINA10, SERPINB12, SERPINB2, SERPINB3, SERPINB4, SERPINB5, SERPINB7, SF3B4, SFN, SKP1, SLC16A1, SLC30A1, SLC3A2, SLC7A1, SLC7A5, SMIM1, SNAP23, SOD3, SPARCL1, SPP2, SPRYD7, SPTBN1, SPTBN2, SRC, SRI, SRSF1, SRSF3, SRSF5, SRSF6, SRSF7, ST6GAL1, STEAP3, STOM, STX11, STXBP2, STXBP3, SUSD3, TFPI, TFRC, TGFB1, TGM3, THBS4, TLN1, TNC, TPI1, TPM4, TPT1, TREX2, TRIM29, TRIM3, TRPC6, TSG101, TSPAN14, TSPAN2, TSPAN32, TSPAN9, TTYH3, TUBA8, TUBB1, TXN, TYMP, UBA7, UBASH3B, UBE2O, UBR4, USP15, VASP, VPS28, VPS37C, VSIR, VTN, VWF, WASF3, WBP2, WDFY1, WDR1, WFDC12, YWHAH, ZMYND15, ZNF185
